Paper: PMC6396098
Source: Rummagene, which extracts columns of genes from supplementary tables. Genes are given as human symbols even where the study used another organism, and not in the table's order.

Column: mmc1.docx-3-Target
Caption: Supplementary material
Genes (71): MAPK1, CYP1A2, CASP8, DAPK1, CYP2D6, MAPK3, CCNE1, UGT2B17, KRT73, CDKN1B, CASP9, GSTA2, RHOA, SREBF2, MPO, RAC1, PFKM, CYCS, CYP2C19, MMP7, CYP3A4, ESR1, PRKCA, JUN, EIF2AK3, CDKN1A, ATR, MGMT, FABP4, SULT1A1, PARP1, KRT74, ABCB1, GRB2, CASP3, HMOX1, PTEN, MMP2, KRT71, APOE, DHFR, GATA3, RHOB, CYP2C9, BCL2, ICAM1, RELA, PTGS2, ATM, NOX4, ESR2, PRKDC, DHCR24, LTA4H, CHUK, SERPINE1, TYR, FASLG, ABCB11, CASP7, MITF, KRT72, SREBF1, CDC42, AKT1, BAX, TP53, NR1I2, LDLR, MMP9, CYP2B6

Column: mmc1.docx-4-Gene
Caption: Supplementary material
Genes (7): VEGFD, HTR2B, PPP2R2B, CATSPER3, BUB1, CRTAM, RAB11FIP4

Column: mmc1.docx-5-Gene
Caption: Supplementary material
Genes (10): ENPEP, TP53INP2, BSG, NR1D1, ETV3, CCN2, RARRES2, NR1D2, P2RX1, ARRDC4

Column: mmc1.docx-6-Gene
Caption: Supplementary material
Genes (10): IGFBPL1, DCPH1, TSPAN8, RHD, IGF2R, HTRA1, PSMA1, RAB23, KIF15, KIF23
